Paper: PMC9484082
Gene lists read by software from the paper's tables and supplementary files (Rummagene). Names were converted to human gene symbols, whatever the organism studied; row order is not kept.

Column: 12920_2022_1357_MOESM2_ESM.docx-0-Unnamed_0
Caption: GSE6740 dataset, with P < 0.5 chosen as the screening threshold. A total of 5**2**  Additional file 2: Table S1. Differentially expressed genes in normal and HIV-1+ samples. Table S2. Results of GO analysis for 5 candidate genes. Table S3. Diagnostic genes and potential drugs
Genes (510): ABCA6, ABCC3, ACOT7, ACP3, ACSBG1, ACTN1, ACVRL1, ADGRA3, ADRA1B, AGAP1, AGBL5, AHDC1, AIM2, AKAP4, AKR1B10, AMIGO2, ANKH, ANOS1, APBA2, APOBEC3B, APOL1, AREG, ARHGAP32, ARID5A, ARMCX1, ARRB1, ASB4, ASPM, ATOH1, ATP1A2, ATP1B1, ATP9A, AURKA, AURKB, BACH2, BARD1, BATF, BCL11B, BMPR1B, BRCA1, BRDT, BRME1, BST2, BUB1, C1GALT1C1, C1R, C5AR1, C8orf33, CA2, CALML4, CAMK2N1, CASP1, CASP7, CCDC28B, CCDC71, CCNA2, CCNF, CCNO, CCR5, CCR7, CD160, CD1B, CD38, CD9, CDC20, CDC42EP1, CDCA3, CDH12, CDK1, CDKN1A, CEBPD, CENPM, CEP55, CFD, CHEK1, CHI3L2, CHODL, CHST12, CISD1, CKAP4, CLC, CLDN15, CLDND1, CLEC11A, CLEC1B, CLIP2, CLN6, CLSTN3, CNN3, COG7, COL1A2, COL6A2, CPA1, CPA3, CPQ, CPTP, CRH, CRIP2, CSF2RB, CTSA, CTSC, CTTN, CUX1, CX3CR1, CXCL11, CYP2R1, CYP4F3, DCHS1, DCLRE1A, DCPH1, DCPS, DDX60, DENND2D, DEPDC1, DHRS3, DHX58, DLGAP5, DMRT1, DNA2, DOK3, DPEP2, DRP2, DSC1, DTL, E2F1, ECE2, ECT2, EDN2, EDN3, EFHC1, EHD3, EIF2AK2, ELAC2, EMC9, EMP2, ENO3, EPB41L3, EPHA1, EREG, ERO1B, ESM1, ETNK1, EZH2, F13A1, FABP5, FAM169A, FANCI, FANCL, FAR2, FAS, FBLN5, FBXL8, FBXO5, FCER1A, FDXR, FGF2, FGF9, FOSL2, FOXM1, FRMD8, GADD45A, GADD45G, GALK1, GAS2L1, GBP1, GCM1, GCNT1, GEMIN6, GFI1B, GIMAP4, GINS1, GINS2, GK3, GLI3, GLMN, GMNN, GNRH1, GOLGA8N, GP9, GPHN, GPM6A, GPR15, GPR171, GPR19, GRIN2D, GSTM1, GSTM2, H1-4, H2AC4, H2AC6, HAS1, HDC, HERC5, HERC6, HGD, HIVEP3, HJURP, HLA-DRA, HMGB3, HMMR, HOXB8, HPGD, HRH2, HSD17B3, HSD3B1, HSF2, ID1, IDO1, IFI16, IFI27, IFI35, IFI44, IFI44L, IFI6, IFIH1, IFIT1, IFIT3, IFNA8, IFNG, IFT25, IFT81, IGF1R, IGFBP6, IKZF5, IL10, INTS7, IRF7, IRS2, IRS4, IRX5, ISG15, ITM2C, JAM2, JAM3, JOSD1, JPT1, JRKL, KCNQ1, KIF11, KIF14, KIF15, KIF18B, KIF1C, KIF20A, KIF4A, KLF11, KLF6, KLHL21, KLHL26, KLHL5, KLRB1, KRT1, KRT24, KRT3, KRT5, LAG3, LAMP3, LGALS9, LIM2, LIN7B, LMNB1, LPA, LRP12, LTBP3, LXN, LYPD3, LYVE1, MAFF, MAP3K7CL, MAP4K3, MAST4, MATN3, MCM10, MCM4, MED18, MEGF6, MEIS1, MELK, MEST, METTL13, MFAP3L, MGMT, MICB, MINDY1, MIP, MIS18BP1, MKI67, MMD, MMP28, MPIG6B, MPL, MRE11, MRPL19, MSX1, MT1E, MT1HL1, MTHFD2, MTHFD2L, MX1, MXD1, MXI1, MYBL2, MYL6B, MYO15B, MYO1F, NAMPT, NAP1L3, NBEA, NCAPG, NCAPG2, NCAPH, NDUFAF7, NEK2, NELL2, NEO1, NFIX, NFKBIA, NGRN, NLE1, NOD2, NOL10, NPR2, NPTX1, NR3C2, NR4A2, NREP, NRGN, NRIP1, NRIP2, NSG1, NSUN7, NT5E, NUDT1, NUP43, NUSAP1, OAS1, OAS2, OAS3, OASL, OIP5, PAAF1, PAGE4, PBK, PBX1, PCBD1, PCDHB6, PCLAF, PCSK1N, PCSK5, PDE4B, PDGFC, PDGFRL, PDK1, PDPN, PELI2, PEX13, PF4, PFKFB3, PFN2, PHOX2B, PIK3IP1, PKIG, PLEKHB1, PLEKHO1, PLK2, PLK3, PLK4, PLSCR1, PLXDC1, POU2AF1, PPP2R2D, PRDX3, PRKAR2B, PRKCA, PROX1, PSMA4, PSMA5, PSMB10, PTP4A1, PTPRN2, PTPRO, PTTG1, PYGL, RAB17, RAB20, RAB31, RAB3A, RACGAP1, RAD51, RAD51AP1, RAG1, RAI2, RBBP8, RBM38, RGCC, RGS16, RHBG, RNF130, RNF138, RNFT2, ROBO1, RPE, RPL10L, RPS8, RPS9, RRM2, RSAD2, RTP4, S100A11, S100A3, S1PR1, SAMD9, SC5D, SCG5, SCML1, SCML2, SCO2, SCRN1, SEC14L2, SEM1, SEMA4C, SGK1, SH2D1A, SHCBP1, SIAH1, SIAH2, SIT1, SKIL, SLC13A1, SLC19A2, SLC27A2, SLC2A3, SMAD1, SMAD7, SMC2, SMC4, SMIM14, SNN, SORL1, SOX4, SPATS2L, SPC25, SPINK2, SRRD, SSBP2, STARD5, STAT1, TAP1, TCEA2, TCEAL2, TCF15, TEFM, TESC, TGFBR2, TGIF1, THRAP3, TIPRL, TK1, TMEM143, TMEM156, TMEM187, TMEM243, TMEM254, TMEM8B, TMPRSS3, TNFSF10, TNFSF4, TNNC2, TNS3, TOP2A, TPM2, TPX2, TRIM22, TRIM28, TSC22D1, TTF2, TTK, TYMP, TYMS, UNC119B, UNG, URGCP, USP18, USP36, USP46, VIPR1, WDFY3, WDHD1, WDR19, WIPI1, XAF1, ZBP1, ZBTB16, ZBTB18, ZCCHC14, ZFP30, ZFP36, ZNF10, ZNF165, ZNF234, ZNF268, ZNF329, ZNF331, ZNF395, ZNF571, ZNF80, ZNF91, ZSCAN18, ZWILCH, ZWINT
